Paper: PMC9796151
Source: Rummagene, which extracts columns of genes from supplementary tables. Genes are given as human symbols even where the study used another organism, and not in the table's order.

Column: HEP-76-1259-s004.docx-0-Supplementary_Table_1_Primer_sequences_used_to_quantify_gene_expression_by_RT-qPCR
Caption: PCR (qPCR) were performed as previously reported[ 22 ] using the appropriate primers (Table **S1**)  Table S1‐S11  Click here for additional data file
Genes (6): ACOX2 BAX BCL2 DDIT3 HPRT1 HSPA5
